Gene lists read by software from the paper's tables and supplementary files (Rummagene). Names were converted to human gene symbols, whatever the organism studied; row order is not kept.

Genes (1624): AAMDC, ABCA1, ABCB4, ABCB7, ABCC12, ABCC3, ABCC4, ABHD12, ABHD2, ABI1, ABI3BP, ABL1, ABL2, ABLIM1, ABLIM2, ABR, ABTB2, ABTB3, ACADVL, ACAT2, ACKR3, ACOT9, ACP7, ACSM6, ACTBL2, ACTN4, ACVR2A, ADAM12, ADAM19, ADAM9, ADAMTS14, ADAMTS18, ADAMTS6, ADAMTS8, ADAMTSL1, ADAMTSL3, ADAMTSL4, ADAT2, ADCY2, ADD1, ADGRL3, ADM, ADRA1D, ADRA2A, ADRB2, ADTRP, AFAP1, AGAP1, AGAP3, AGBL4, AGK, AGPAT4, AGPS, AHNAK, AHR, AJUBA, AKAP10, AKAP5, AKAP9, AKIP1, AKR1B1, AKT3, ALDH3B1, ALDH8A1, ALPK2, AMMECR1L, AMOT, AMOTL1, AMOTL2, ANAPC1, ANAPC16, ANK1, ANK2, ANK3, ANKFY1, ANKH, ANKRD1, ANKRD10, ANKRD28, ANKRD30BL, ANKRD33B, ANKRD46, ANKRD50, ANKRD52, ANKRD55, ANKS1A, ANKS1B, ANO4, ANO6, ANTXR2, ANXA1, ANXA2, ANXA3, ANXA5, AOPEP, AP3M2, AP4S1, APBA2, APBB2, APH1B, APLN, AQR, ARB2A, ARFGAP2, ARHGAP10, ARHGAP12, ARHGAP18, ARHGAP23, ARHGAP31, ARHGAP42, ARHGEF10L, ARHGEF19, ARHGEF26, ARHGEF28, ARID1A, ARID1B, ARID3B, ARL4A, ARL4C, ARL6IP6, ARMH4, ARNT2, ARPP21, ARSJ, ART4, ARTN, ASAP1, ASB1, ASB3, ASB5, ASCC2, ASIP, ASMT, ATF1, ATF3, ATG5, ATOH8, ATOX1, ATP23, ATP8B1, ATP9B, ATXN10, ATXN7L1, AXL, AZIN1, AZIN2, B3GALT1, BACH2, BAG3, BANP, BARHL2, BATF3, BAZ2B, BCAR1, BCAR3, BCAT1, BCL10, BCL2, BCL6, BCR, BET1, BICC1, BICRA, BIRC3, BLK, BLOC1S3, BMAL1, BMAL2, BMP1, BMPR1B, BMX, BNC2, BNIP3L, BOC, BRINP1, BST1, BTBD9, BTF3, C10orf143, C11orf91, C12orf76, C19orf33, C1GALT1, C1QTNF7, C1orf116, C1orf94, C22orf23, C3orf52, C4orf51, C6orf118, C6orf62, C8orf58, CA10, CABLES1, CABYR, CACNA2D1, CACNG4, CADM1, CALM2, CALML3, CAMK1D, CAMK2D, CAMK2G, CAMTA1, CAP2, CAPN12, CAPN2, CAPZA3, CARD10, CAV2, CAVIN1, CBLL2, CBR4, CBX5, CBX7, CC2D2A, CCDC112, CCDC34, CCDC62, CCDC7, CCDC81, CCDC85C, CCDC90B, CCDC97, CCDC9B, CCL2, CCN1, CCN2, CCN6, CCND1, CCNG2, CCSER1, CCSER2, CCT8L2, CD2, CD2AP, CD34, CD36, CD44, CD47, CD83, CD96, CDC42EP1, CDC42EP2, CDC42EP3, CDCA7, CDCP1, CDH1, CDH13, CDH18, CDH2, CDH4, CDH5, CDH6, CDH7, CDH8, CDH9, CDIN1, CDK16, CDK5R1, CDK5RAP2, CDK6, CDKN2B, CDKN3, CELSR1, CEMIP2, CENPN, CEP112, CEP192, CEP63, CFAP20DC, CFAP300, CFTR, CGN, CGNL1, CHCHD3, CHCHD6, CHD9, CHRD, CHRM3, CHRNA1, CHRNB3, CHST11, CHST12, CHST3, CHSY1, CIITA, CIMIP1, CIPC, CIRBP, CITED2, CLASP1, CLASP2, CLDN1, CLDN16, CLDN23, CLEC16A, CLIP1, CLIP2, CLMN, CLPTM1L, CLSTN1, CLU, CLXN, CMIP, CMSS1, CNN3, CNOT12, CNR1, CNST, CNTN1, COG3, COL11A1, COL18A1, COL1A1, COL4A1, COL4A2, COL5A1, COL5A3, COL7A1, COL9A1, COLGALT2, COMTD1, COPS6, COPS8, COQ2, COTL1, COX6C, CPA1, CPA5, CPA6, CPM, CPNE4, CPNE7, CPQ, CRADD, CREB1, CREB3, CREB5, CRHBP, CRIM1, CRPPA, CRTAM, CRY1, CRYAA, CRYBA1, CRYBG1, CSMD1, CSMD3, CSNK1G1, CSNK1G3, CSRP1, CST3, CTAGE1, CTDSP2, CTDSPL2, CTLA4, CTNNA2, CTNNBIP1, CTNND1, CTNND2, CTTNBP2NL, CUBN, CUEDC1, CXADR, CYP26B1, CYSLTR2, CYTH2, CYTH3, DAAM1, DAB1, DAB2IP, DACH1, DACT1, DAGLB, DAOA, DAP, DAPK3, DCAF4L2, DCBLD2, DCC, DCLK2, DCP2, DCPS, DCT, DDAH1, DDHD1, DDX17, DDX47, DEFB115, DENND11, DENND2A, DENND2B, DENND3, DENND5B, DGKD, DHRS12, DHX8, DIABLO, DIAPH1, DIAPH3, DIP2C, DIPK1A, DIRAS3, DIS3L2, DKK1, DKK3, DLG1, DLG2, DLG5, DLL1, DNAH5, DNAH7, DNAJB2, DNAJB4, DNAJC1, DNAJC6, DNAJC7, DOCK2, DOCK5, DPAGT1, DPF1, DPF3, DPP4, DPP6, DRD2, DSEL, DST, DTNA, DTWD1, DUSP14, DUSP5, DUSP8, DYM, DYNC1H1, DYNC2I2, DYNC2LI1, DYNLT4, EBF1, ECHDC1, ECT2, EDIL3, EDN1, EDN2, EEA1, EED, EEF2KMT, EFCAB11, EFHC1, EFNA5, EGF, EGFLAM, EGFR, EGLN1, EGLN3, EHD1, EHD4, EIF2AK1, EIF4G3, EIPR1, ELAPOR1, ELF3, ELL, ELMO1, ELOVL6, EML1, EML2, EML6, EMP1, EN1, ENAH, ENSA, ENTPD4, ENTPD7, EP400, EPB41L2, EPB41L5, EPCAM, EPDR1, EPGN, EPHA2, EPHA3, EPHA4, EPHA5, EPHA7, EPHB2, EPHB4, EPN2, EPS15L1, ERBIN, ERCC2, ERI3, ESRP2, ESYT2, ETS1, ETV1, ETV6, EVI2A, EXOC4, EXOC6, EXT1, EYA4, F2RL1, FABP6, FAHD2A, FAM114A2, FAM124B, FAM133B, FAM135B, FAM13C, FAM20C, FAM222B, FAM9C, FANCC, FANK1, FAT1, FBXL2, FBXO25, FBXO28, FBXW7, FCHO2, FER, FERD3L, FEZ2, FGF14, FGF2, FGFR3, FGGY, FHDC1, FHIP1A, FHIT, FHL1, FHL2, FHL3, FIBCD1, FIGN, FILIP1, FJX1, FKBP1A, FLG, FLNA, FLNB, FLNC, FMN1, FMNL2, FNBP1, FNDC9, FOS, FOSB, FOSL1, FOSL2, FOXB1, FOXC1, FOXD4L5, FOXI1, FOXK1, FOXL1, FOXN3, FRMD3, FRMD4A, FRMD5, FRMD6, FRS2, FSCN1, FSTL5, FTSJ1, FUT5, FYB2, FZD1, FZD4, GAB2, GABRG3, GAD1, GADD45B, GADL1, GALNT10, GALNT15, GALNT17, GALNT2, GALNT5, GALNT6, GALNT7, GAP43, GASK1B, GATA3, GBA3, GBF1, GCK, GDNF, GJA1, GJD4, GLCCI1, GLIPR2, GLIS3, GLS, GMDS, GNAL, GNB5, GNL2, GOLGA4, GOLGA7, GOLM1, GPATCH2, GPC1, GPC4, GPD2, GPN1, GPR158, GPR22, GPR87, GRB14, GREB1L, GREM1, GRIA1, GRID2, GRIK2, GRIN2B, GRM7, GRPR, GSN, GTF2H5, GXYLT2, H1-2, H2AC4, HAO1, HAS2, HCN1, HCN2, HDAC7, HDAC9, HDGF, HDGFL1, HERPUD2, HES4, HEXB, HHAT, HIVEP3, HLA-DRB5, HLCS, HMCN1, HMGA2, HMGCLL1, HMHB1, HMOX2, HNMT, HNRNPUL1, HOXB1, HPCAL1, HPS1, HPX, HS1BP3, HS3ST3A1, HS6ST1, HSF2, HSF2BP, HSPA12A, HSPA5, HTR2A, HYI, ICE1, ID3, IFFO2, IFIT3, IGF1, IGF1R, IGF2BP3, IGFBP3, IGFL3, IL18, IL24, IL7R, ILDR2, ING1, INPP4A, INPP4B, INSIG1, INTS14, IPCEF1, IPMK, IPO7, IPO8, IQCJ-SCHIP1, IQGAP2, IRF1, IRF2, IRF2BP2, IRF2BPL, IRS2, IRX1, IRX3, ITGA2, ITGA3, ITGAV, ITGB1, ITGB2, ITGB3, ITGB4, ITGB5, ITGB6, ITGBL1, ITK, ITPR1, ITSN1, IWS1, JADE1, JAG1, JAK1, JAKMIP2, JMJD4, JPH2, KATNAL1, KATNIP, KBTBD11, KCMF1, KCNA4, KCNE4, KCNH1, KCNIP1, KCNIP3, KCNJ15, KCNJ16, KCNK9, KCNMA1, KCNMB2, KCNT2, KCNV1, KCTD1, KCTD11, KDM4C, KHDRBS2, KHDRBS3, KIAA0319L, KIAA0513, KIAA1217, KIAA1549, KIAA2013, KIF13A, KIF13B, KIF25, KIF5C, KIF6, KIRREL1, KLF12, KLF2, KLF5, KLF6, KLF7, KLHL4, KMT5C, KRABD4, KRCC1, KRT80, KRT86, KSR1, L3HYPDH, LACTB, LAMB1, LAMB2, LANCL1, LARP1B, LASP1, LATS2, LAYN, LCA5, LCOR, LCORL, LDLRAD3, LEMD2, LGALSL, LGI1, LHCGR, LHFPL1, LHFPL6, LHX2, LHX8, LIF, LIMCH1, LIMD1, LIMS1, LIPC, LIPG, LMNA, LMNTD1, LNPK, LOC728392, LOXL4, LPCAT2, LPL, LPP, LRATD2, LRIG2, LRMDA, LRP1B, LRRC17, LRRC4C, LRRC58, LRRC8D, LRRCC1, LRRFIP1, LRRTM3, LRSAM1, LSAMP, LSM3, LTBP2, LURAP1L, LY9, LYPD1, LYPD6, LYST, LYZL1, MACF1, MAD1L1, MAD2L1, MAD2L1BP, MAEA, MAF, MAFK, MAGEB2, MAGEC2, MAGI1, MAGI2, MAMDC2, MAN1C1, MANBAL, MANF, MAP1B, MAP2, MAP2K6, MAP3K14, MAP3K7CL, MAP4, MAP4K4, MAP4K5, MAPK10, MAPKAP1, MAPRE3, MARCKS, MAST2, MAST4, MATCAP2, MB, MB21D2, MBD5, MBL2, MBNL2, MBP, MBTPS2, MDFIC, ME3, MEAK7, MECOM, MED12L, MED15, MED27, MEF2C, MEGF10, MEIS1, MEPE, METAP1, METRN, METRNL, METTL15, METTL21C, METTL27, METTL8, MFAP5, MGAT4C, MGAT5B, MGLL, MICAL2, MICAL3, MID1, MIMS1, MITF, MKLN1, MKRN2, MLPH, MMADHC, MMP20, MN1, MOGAT1, MOK, MPDZ, MRPL13, MRPL33, MRPS23, MRPS25, MRTFA, MSI1, MSL2, MTAP, MTBP, MTCL1, MTHFD1L, MTMR2, MTMR3, MTURN, MTX3, MXD3, MYBPH, MYEOV, MYH9, MYL12A, MYL12B, MYL2, MYLK, MYLK4, MYO16, MYO1E, MYO3B, MYO5A, MYO9B, MYOF, MYOM3, MYPN, MYZAP, NAA11, NAA20, NAALADL2, NABP1, NAIF1, NAV2, NAV3, NCOA3, NCOR2, NDFIP1, NDFIP2, NDP, NDUFA12, NEDD1, NEDD4, NEDD4L, NEDD9, NEK10, NEK11, NEK6, NENF, NF1, NF2, NFIA, NFIB, NHSL1, NIBAN2, NINJ2, NKX2-6, NKX6-2, NKX6-3, NLGN4X, NLN, NMBR, NMT2, NNMT, NOAZFP, NOC3L, NOG, NOL10, NOLC1, NOVA1, NOVA2, NOX3, NPAS3, NPB, NPC2, NPL, NPTN, NR1I2, NR3C1, NRCAM, NRG3, NRIP1, NRP1, NRP2, NSMAF, NT5DC3, NTM, NTPCR, NTRK2, NUAK1, NUAK2, NUDT12, NXN, OARD1, OAZ2, ODF1, OLFML2A, OLFML2B, OR11H12, OR1M1, OR4C46, OR8B8, OR8D1, OSBPL3, OSBPL6, OSBPL9, OSER1, OSMR, OSTF1, OXR1, P2RX4, P2RX7, P3H2, PADI2, PAG1, PALS1, PANK1, PAPPA, PAQR8, PARD3, PARD3B, PARD6B, PARVA, PATJ, PAX6, PAX8, PBRM1, PBX1, PBX4, PCDH10, PCDH9, PCID2, PCLO, PCNX2, PCSK5, PCTP, PDCD1LG2, PDE3A, PDE4B, PDE7A, PDE7B, PDE8B, PDE9A, PDGFC, PDGFRA, PDLIM1, PDP1, PEAK1, PEDS1-UBE2V1, PEPD, PEX14, PFDN1, PFKP, PGCKA1, PGRMC2, PHACTR1, PHB1, PHF20, PHF21A, PHLDA1, PHLDB1, PHLDB2, PHTF2, PHYHD1, PI4K2B, PICALM, PIGP, PIK3CG, PIM1, PIP4K2A, PIPOX, PITPNC1, PITPNM2, PITRM1, PJA2, PKD1L2, PLA2G6, PLAAT1, PLAC1, PLAU, PLAUR, PLCE1, PLCH1, PLD5, PLEC, PLEKHA2, PLEKHA5, PLEKHA7, PLEKHG1, PLK4, PLPPR4, PLS1, PLXNA2, PLXNA4, PLXNC1, PLXND1, PMEPA1, PMFBP1, POLR1G, POLR3B, POMT2, POSTN, POTEA, POU3F2, POU3F4, POU5F1B, PPARGC1A, PPFIA2, PPL, PPP1R14C, PPP1R3C, PPP4R1, PPP6R3, PRDX6, PREP, PREX1, PRICKLE1, PRICKLE2, PRKAB2, PRKACB, PRKAG2, PRKCA, PRKCE, PRKCH, PRKCZ, PRL, PRMT1, PRNP, PROM1, PRR16, PRR5L, PRSS23, PSAP, PSAT1, PTBP2, PTCD3, PTGR2, PTHLH, PTK2, PTN, PTPN1, PTPN14, PTPRD, PTPRE, PTPRK, PTPRR, PTPRZ1, PTTG1IP, PUF60, PUM3, PWWP2A, PXDC1, PXDN, PXK, PXN, PYGL, QKI, QTRT2, RAB10, RAB11FIP1, RAB28, RAB3IP, RAB42, RAD18, RAD23B, RAD51B, RAI14, RALBP1, RALGAPA2, RALY, RANBP3L, RANGAP1, RAP1B, RAP2A, RAPGEF1, RAPGEF2, RAPGEF4, RARA, RARB, RARS1, RASAL2, RASEF, RASL11B, RASSF10, RASSF8, RBBP8, RBFOX2, RBM20, RBM38, RBMS3, RCAN1, RDH14, RDX, RECK, REEP3, RERE, RFPL4B, RFX8, RGL1, RGMB, RGS1, RGS20, RGS3, RGS6, RHOBTB3, RHOJ, RIMS2, RIOK3, RIPOR2, RIPOR3, RLBP1, RMND5A, RNASEH1, RNF11, RNF144A, RNF145, RNF180, RNF182, RNF216, RNF223, RNF24, RNLS, ROBO1, ROBO2, RORB, RPA4, RPEL1, RPL22L1, RPRD1B, RPS14, RPS27, RPS27A, RPS6KC1, RPTOR, RRAS, RRAS2, RRM2B, RS1, RSRC2, RTN4, RUFY4, RUMY4, RUNX1, RUNX2, RYBP, RYR3, S100A10, S100A11, SACS, SAE1, SALL1, SALL4, SAMD4A, SAMD9, SATB2, SCAPER, SCHIP1, SCLT1, SCN3A, SCNN1B, SCRN3, SCTR, SDC2, SDK1, SEC22B, SEL1L, SEMA3A, SEMA3C, SEMA3E, SEMA5B, SEMA6A, SEMA6B, SEMA7A, SEPTIN10, SEPTIN9, SERPINE1, SERPINF1, SESTD1, SFI1, SFMBT2, SFXN5, SGK1, SGMS2, SGO1, SH3BP4, SH3BP5, SH3KBP1, SH3RF1, SH3TC2, SHB, SHH, SHISA9, SHROOM3, SIAH3, SIGLEC15, SIRT2, SKA2, SKAP1, SLC17A5, SLC19A2, SLC1A3, SLC22A16, SLC22A23, SLC25A18, SLC25A25, SLC25A26, SLC25A3, SLC28A1, SLC28A2, SLC2A1, SLC2A12, SLC2A14, SLC2A8, SLC30A5, SLC35F1, SLC35F2, SLC35F6, SLC38A11, SLC3A1, SLC44A1, SLC44A3, SLC45A1, SLC4A7, SLC7A5, SLC8A1, SLF2, SLFN12, SLIT2, SMAD1, SMAD2, SMAD3, SMAD6, SMAD7, SMARCAL1, SMKR1, SMNDC1, SMS, SMYD3, SNAI1, SND1, SNTB1, SNTG1, SNTN, SNU13, SNX19, SNX25, SNX8, SOCS2, SOCS3, SOCS6, SORBS2, SORBS3, SOS2, SOWAHC, SOX5, SOX9, SPAAR, SPAG7, SPAG9, SPATA13, SPATA31D1, SPATA6, SPC24, SPCS3, SPECC1, SPIDR, SPIN4, SPOPL, SPP1, SPP2, SPRY1, SPRY2, SPRY3, SPRY4, SPTAN1, SRGAP1, SRGAP2, SRPX, SSBP2, SSH1, SSUH2, ST3GAL3, ST3GAL5, STAB2, STAC, STARD9, STAT5A, STK10, STK17A, STK31, STK32A, STK40, STMP1, STOML1, STON2, STPG4, STX8, SUCLG2, SUGCT, SULF1, SULF2, SULT1C4, SUPT7L, SVIL, SYAP1, SYCE1L, SYN3, SYNC, SYNDIG1, SYNE1, SYNJ2, SYNM, SYNPO, SYNPR, SYT1, SYT14, SYTL2, TAGLN2, TANC1, TAPT1, TASP1, TBC1D10B, TBC1D22A, TBC1D23, TBC1D2B, TBC1D4, TBC1D7, TBCE, TBPL1, TBX19, TBX3, TBXT, TCEA1, TCF4, TCF7L2, TCIM, TCP10L, TEAD1, TEK, TENM2, TENT4B, TENT5B, TEX2, TFAP2C, TGFBR2, THADA, THAP2, THRB, THY1, TIAM1, TIAM2, TIMP2, TIPARP, TK2, TLCD4, TLE1, TLE4, TLN2, TLR4, TLR5, TM4SF1, TM4SF18, TM4SF4, TMCC3, TMCO4, TMCO5A, TMED10, TMED7, TMEM120B, TMEM14B, TMEM14C, TMEM158, TMEM170B, TMEM178A, TMEM182, TMEM200A, TMEM212, TMEM217, TMEM232, TMEM242, TMEM265, TMEM270, TMEM38B, TMEM43, TMEM45B, TMEM53, TMEM64, TMEM67, TMPRSS5, TMSB10, TMTC3, TNC, TNFAIP1, TNFRSF12A, TNFRSF19, TNFSF10, TNFSF18, TNFSF8, TNIK, TNP1, TNRC18, TNRC6A, TNS3, TOB1, TOM1L2, TOX, TP53INP1, TPCN2, TPM1, TPTE, TRAK1, TRAM1L1, TRAM2, TRIB2, TRIM37, TRIM43, TRIM5, TRIM55, TRIM8, TRIO, TRIOBP, TRNP1, TRPM3, TRPM8, TRPS1, TRUB1, TSC22D2, TSEN15, TSEN2, TSHZ2, TSPAN5, TSPAN9, TTC32, TTC7A, TTC7B, TTLL5, TUBB2A, TXK, TXN2, TXNDC2, TXNRD1, TXNRD2, UBAP1, UBASH3B, UBE2E1, UBE2G2, UBE2J2, UBE3D, UBN1, ULK4, UMODL1, UNC5CL, UPP1, UQCC1, UQCRHL, USP12, USP18, USP31, USP39, USP54, USP9X, UTRN, UTS2B, UXS1, VANGL1, VAV3, VCAM1, VEGFC, VGLL3, VGLL4, VMP1, VOPP1, VPS13B, VPS13D, VPS18, VPS53, VSTM2L, VWF, VXN, WBP1L, WDFY2, WDR19, WDR75, WEE1, WFDC3, WFS1, WNT2B, WNT4, WWC1, WWC2, WWP2, XDH, XIRP2, XPA, XRCC4, XXYLT1, YEATS4, YJU2B, ZBED1, ZBED11, ZBTB18, ZBTB20, ZBTB38, ZBTB48, ZBTB5, ZCCHC14, ZCCHC8, ZFAND6, ZFHX4, ZFP36L1, ZFP36L2, ZFP64, ZG16B, ZHX3, ZIC4, ZMIZ1, ZNF217, ZNF25, ZNF254, ZNF362, ZNF462, ZNF469, ZNF488, ZNF516, ZNF582, ZNF608, ZNF648, ZNF658, ZNF706, ZNF716, ZNF860, ZNF92, ZP4, ZSWIM4, ZSWIM6, ZXDA
Column: supp_gad.338681.120_Supplemental_Table_S3.xlsx-S3C_Peaks_wtYAP1_HA-Unnamed_11
Caption: Supplemental Material

Genes (1625): AAMDC, ABCA1, ABCB4, ABCB7, ABCC12, ABCC3, ABCC4, ABHD12, ABHD2, ABI1, ABI3BP, ABL1, ABL2, ABLIM1, ABLIM2, ABR, ABTB2, ABTB3, ACADVL, ACAT2, ACKR3, ACOT9, ACP7, ACSM6, ACTBL2, ACTN4, ACVR2A, ADAM12, ADAM19, ADAM9, ADAMTS14, ADAMTS18, ADAMTS6, ADAMTS8, ADAMTSL1, ADAMTSL3, ADAMTSL4, ADAT2, ADCY2, ADD1, ADGRL3, ADM, ADRA1D, ADRA2A, ADRB2, ADTRP, AFAP1, AGAP1, AGAP3, AGBL4, AGK, AGPAT4, AGPS, AHNAK, AHR, AJUBA, AKAP10, AKAP5, AKAP9, AKIP1, AKR1B1, AKT3, ALDH3B1, ALDH8A1, ALPK2, AMMECR1L, AMOT, AMOTL1, AMOTL2, ANAPC1, ANAPC16, ANK1, ANK2, ANK3, ANKFY1, ANKH, ANKRD1, ANKRD10, ANKRD28, ANKRD30BL, ANKRD33B, ANKRD46, ANKRD50, ANKRD52, ANKRD55, ANKS1A, ANKS1B, ANO4, ANO6, ANTXR2, ANXA1, ANXA2, ANXA3, ANXA5, AOPEP, AP3M2, AP4S1, APBA2, APBB2, APH1B, APLN, AQR, ARB2A, ARFGAP2, ARHGAP10, ARHGAP12, ARHGAP18, ARHGAP23, ARHGAP31, ARHGAP42, ARHGEF10L, ARHGEF19, ARHGEF26, ARHGEF28, ARID1A, ARID1B, ARID3B, ARL4A, ARL4C, ARL6IP6, ARMH4, ARNT2, ARPP21, ARSJ, ART4, ARTN, ASAP1, ASB1, ASB5, ASCC2, ASIP, ASMT, ATF1, ATF3, ATG5, ATOH8, ATOX1, ATP23, ATP8B1, ATP9B, ATXN10, ATXN7L1, AXL, AZIN1, AZIN2, B3GALT1, BACH2, BAG3, BANP, BARHL2, BATF3, BAZ2B, BCAR1, BCAR3, BCAT1, BCL10, BCL2, BCL6, BCR, BET1, BICC1, BICRA, BIRC3, BLK, BLOC1S3, BMAL1, BMAL2, BMP1, BMPR1B, BMX, BNC2, BNIP3L, BOC, BRINP1, BST1, BTBD9, BTF3, C10orf143, C11orf91, C12orf76, C19orf33, C1GALT1, C1QTNF7, C1orf116, C1orf94, C22orf23, C3orf52, C4orf51, C6orf118, C6orf62, C8orf58, CA10, CABLES1, CABYR, CACNA2D1, CACNG4, CADM1, CALM2, CALML3, CAMK1D, CAMK2D, CAMK2G, CAMTA1, CAP2, CAPN12, CAPN2, CAPZA3, CARD10, CAV2, CAVIN1, CBLL2, CBR4, CBX5, CBX7, CC2D2A, CCDC112, CCDC34, CCDC62, CCDC7, CCDC81, CCDC85C, CCDC90B, CCDC97, CCDC9B, CCL2, CCN1, CCN2, CCN6, CCND1, CCNG2, CCSER1, CCSER2, CCT8L2, CD2, CD2AP, CD34, CD36, CD44, CD47, CD83, CD96, CDC42EP1, CDC42EP2, CDC42EP3, CDCA7, CDCP1, CDH1, CDH13, CDH18, CDH2, CDH4, CDH5, CDH6, CDH7, CDH8, CDH9, CDIN1, CDK16, CDK5R1, CDK5RAP2, CDK6, CDKN2B, CDKN3, CELSR1, CEMIP2, CENPN, CEP112, CEP192, CEP63, CFAP20DC, CFAP300, CFTR, CGN, CGNL1, CHCHD3, CHCHD6, CHD9, CHRD, CHRM3, CHRNA1, CHRNB3, CHST11, CHST12, CHST3, CHSY1, CIITA, CIMIP1, CIPC, CIRBP, CITED2, CLASP1, CLASP2, CLDN1, CLDN16, CLDN23, CLEC16A, CLIP1, CLIP2, CLMN, CLPTM1L, CLSTN1, CLU, CLXN, CMIP, CMSS1, CNN3, CNOT12, CNR1, CNST, CNTN1, COG3, COL11A1, COL18A1, COL1A1, COL4A1, COL4A2, COL5A1, COL5A3, COL7A1, COL9A1, COLGALT2, COMTD1, COPS6, COPS8, COQ2, COTL1, COX6C, CPA1, CPA5, CPA6, CPM, CPNE4, CPNE7, CPQ, CRADD, CREB1, CREB3, CREB5, CRHBP, CRIM1, CRPPA, CRTAM, CRY1, CRYAA, CRYBA1, CRYBG1, CSMD1, CSMD3, CSNK1G1, CSNK1G3, CSRP1, CST3, CTAGE1, CTDSP2, CTDSPL2, CTLA4, CTNNA2, CTNNBIP1, CTNND1, CTNND2, CTTNBP2NL, CUBN, CUEDC1, CXADR, CYP26B1, CYSLTR2, CYTH2, CYTH3, DAAM1, DAB1, DAB2IP, DACH1, DACT1, DAGLB, DAOA, DAP, DAPK3, DCAF4L2, DCBLD2, DCC, DCLK2, DCP2, DCPS, DCT, DDAH1, DDHD1, DDX17, DDX47, DEFB115, DENND11, DENND2A, DENND2B, DENND3, DENND5B, DGKD, DHRS12, DHX8, DIABLO, DIAPH1, DIAPH3, DIP2C, DIPK1A, DIRAS3, DIS3L2, DKK1, DKK3, DLG1, DLG2, DLG5, DLL1, DNAH5, DNAH7, DNAJB2, DNAJB4, DNAJC1, DNAJC6, DNAJC7, DOCK2, DOCK5, DPAGT1, DPF1, DPF3, DPP4, DPP6, DRD2, DSEL, DST, DTNA, DTWD1, DUSP14, DUSP5, DUSP8, DYM, DYNC1H1, DYNC2I2, DYNC2LI1, DYNLT4, EBF1, ECHDC1, ECT2, EDIL3, EDN1, EDN2, EEA1, EED, EEF2KMT, EFCAB11, EFHC1, EFNA5, EGF, EGFLAM, EGFR, EGLN1, EGLN3, EHD1, EHD4, EIF2AK1, EIF4G3, EIPR1, ELAPOR1, ELF3, ELL, ELMO1, ELOVL6, EML1, EML2, EML6, EMP1, EN1, ENAH, ENSA, ENTPD4, ENTPD7, EP400, EPB41L2, EPB41L5, EPCAM, EPDR1, EPGN, EPHA2, EPHA3, EPHA4, EPHA5, EPHA7, EPHB2, EPHB4, EPN2, EPS15L1, ERBIN, ERCC2, ERI3, ESRP2, ESYT2, ETS1, ETV1, ETV6, EVI2A, EXOC4, EXOC6, EXT1, EYA4, F2RL1, FABP6, FAHD2A, FAM114A2, FAM124B, FAM133B, FAM135B, FAM13C, FAM20C, FAM222B, FAM9C, FANCC, FANK1, FAT1, FBXL2, FBXO25, FBXO28, FBXW7, FCHO2, FER, FERD3L, FEZ2, FGF14, FGF2, FGFR3, FGGY, FHDC1, FHIP1A, FHIT, FHL1, FHL2, FHL3, FIBCD1, FIGN, FILIP1, FJX1, FKBP1A, FLG, FLNA, FLNB, FLNC, FMN1, FMNL2, FNBP1, FNDC9, FOS, FOSB, FOSL1, FOSL2, FOXB1, FOXC1, FOXD4L5, FOXI1, FOXK1, FOXL1, FOXN3, FRMD3, FRMD4A, FRMD5, FRMD6, FRS2, FSCN1, FSTL5, FTSJ1, FUT5, FYB2, FZD1, FZD4, GAB2, GABRG3, GAD1, GADD45B, GADL1, GALNT10, GALNT15, GALNT17, GALNT2, GALNT5, GALNT6, GALNT7, GAP43, GASK1B, GATA3, GBA3, GBF1, GCK, GDNF, GJA1, GJD4, GLCCI1, GLIPR2, GLIS3, GLS, GMDS, GNAL, GNB5, GNL2, GOLGA4, GOLGA7, GOLM1, GPATCH2, GPC1, GPC4, GPD2, GPN1, GPR158, GPR22, GPR87, GRB14, GREB1L, GREM1, GRIA1, GRID2, GRIK2, GRIN2B, GRM7, GRPR, GSN, GTF2H5, GXYLT2, H1-2, H2AC4, HAO1, HAS2, HCN1, HCN2, HDAC7, HDAC9, HDGF, HDGFL1, HERPUD2, HES4, HEXB, HHAT, HIVEP3, HLA-DRB5, HLCS, HMCN1, HMGA2, HMGCLL1, HMHB1, HMOX2, HNMT, HNRNPUL1, HOXB1, HPCAL1, HPS1, HPX, HS1BP3, HS3ST3A1, HS6ST1, HSF2, HSF2BP, HSPA12A, HSPA5, HTR2A, HYI, ICE1, ID3, IFFO2, IFIT3, IGF1, IGF1R, IGF2BP3, IGFBP3, IGFL3, IL18, IL24, IL7R, ILDR2, ING1, INPP4A, INPP4B, INSIG1, INTS14, IPCEF1, IPMK, IPO7, IPO8, IQCJ-SCHIP1, IQGAP2, IRF1, IRF2, IRF2BP2, IRF2BPL, IRS2, IRX1, IRX3, ITGA2, ITGA3, ITGAV, ITGB1, ITGB2, ITGB3, ITGB4, ITGB5, ITGB6, ITGBL1, ITK, ITPR1, ITSN1, IWS1, JADE1, JAG1, JAK1, JAKMIP2, JMJD4, JPH2, KATNAL1, KATNIP, KBTBD11, KCMF1, KCNA4, KCNE4, KCNH1, KCNIP1, KCNIP3, KCNJ15, KCNJ16, KCNK9, KCNMA1, KCNMB2, KCNT2, KCNV1, KCTD1, KCTD11, KDM4C, KHDRBS2, KHDRBS3, KIAA0319L, KIAA0513, KIAA1217, KIAA1549, KIAA2013, KIF13A, KIF13B, KIF25, KIF5C, KIF6, KIRREL1, KLF12, KLF2, KLF5, KLF6, KLF7, KLHL4, KMT5C, KRABD4, KRCC1, KRT80, KRT86, KSR1, L3HYPDH, LACTB, LAMB1, LAMB2, LANCL1, LARP1B, LASP1, LATS2, LAYN, LCA5, LCOR, LCORL, LDLRAD3, LEMD2, LGALSL, LGI1, LHCGR, LHFPL1, LHFPL6, LHX2, LHX8, LIF, LIMCH1, LIMD1, LIMS1, LIPC, LIPG, LMNA, LMNTD1, LNPK, LOC728392, LOXL4, LPCAT2, LPL, LPP, LRATD2, LRIG2, LRMDA, LRP1B, LRRC17, LRRC4C, LRRC58, LRRC8D, LRRCC1, LRRFIP1, LRRTM3, LRSAM1, LSAMP, LSM3, LTBP2, LURAP1L, LY9, LYPD1, LYPD6, LYST, LYZL1, MACF1, MAD1L1, MAD2L1, MAD2L1BP, MAEA, MAF, MAFK, MAGEB2, MAGEC2, MAGI1, MAGI2, MAMDC2, MAN1C1, MANBAL, MANF, MAP1B, MAP2, MAP2K6, MAP3K14, MAP3K7CL, MAP4, MAP4K4, MAP4K5, MAPK10, MAPKAP1, MAPRE3, MARCHF10, MARCKS, MAST2, MAST4, MATCAP2, MB, MB21D2, MBD5, MBL2, MBNL2, MBP, MBTPS2, MDFIC, ME3, MEAK7, MECOM, MED12L, MED15, MED27, MEF2C, MEGF10, MEIS1, MEPE, METAP1, METRN, METRNL, METTL15, METTL21C, METTL27, METTL8, MFAP5, MGAT4C, MGAT5B, MGLL, MICAL2, MICAL3, MID1, MIMS1, MITF, MKLN1, MKRN2, MLPH, MMADHC, MMP20, MN1, MOGAT1, MOK, MPDZ, MRPL13, MRPL33, MRPS23, MRPS25, MRTFA, MSI1, MSL2, MTAP, MTBP, MTCL1, MTHFD1L, MTMR2, MTMR3, MTURN, MTX3, MXD3, MYBPH, MYEOV, MYH9, MYL12A, MYL12B, MYL2, MYLK, MYLK4, MYO16, MYO1E, MYO3B, MYO5A, MYO9B, MYOF, MYOM3, MYPN, MYZAP, NAA11, NAA20, NAALADL2, NABP1, NAIF1, NAV2, NAV3, NCOA3, NCOR2, NDFIP1, NDFIP2, NDP, NDUFA12, NEDD1, NEDD4, NEDD4L, NEDD9, NEK10, NEK11, NEK6, NENF, NF1, NF2, NFIA, NFIB, NHSL1, NIBAN2, NINJ2, NKX2-6, NKX6-2, NKX6-3, NLGN4X, NLN, NMBR, NMT2, NNMT, NOAZFP, NOC3L, NOG, NOL10, NOLC1, NOVA1, NOVA2, NOX3, NPAS3, NPB, NPC2, NPL, NPTN, NR1I2, NR3C1, NRCAM, NRG3, NRIP1, NRP1, NRP2, NSMAF, NT5DC3, NTM, NTPCR, NTRK2, NUAK1, NUAK2, NUDT12, NXN, OARD1, OAZ2, ODF1, OLFML2A, OLFML2B, OR11H12, OR1M1, OR4C46, OR8B8, OR8D1, OSBPL3, OSBPL6, OSBPL9, OSER1, OSMR, OSTF1, OXR1, P2RX4, P2RX7, P3H2, PADI2, PAG1, PALS1, PANK1, PAPPA, PAQR8, PARD3, PARD3B, PARD6B, PARVA, PATJ, PAX6, PAX8, PBRM1, PBX1, PBX4, PCDH10, PCDH9, PCID2, PCLO, PCNX2, PCSK5, PCTP, PDCD1LG2, PDE3A, PDE4B, PDE7A, PDE7B, PDE8B, PDE9A, PDGFC, PDGFRA, PDLIM1, PDP1, PEAK1, PEDS1-UBE2V1, PEPD, PEX14, PFDN1, PFKP, PGCKA1, PGRMC2, PHACTR1, PHB1, PHF20, PHF21A, PHLDA1, PHLDB1, PHLDB2, PHTF2, PHYHD1, PI4K2B, PICALM, PIGP, PIK3CG, PIM1, PIP4K2A, PIPOX, PITPNC1, PITPNM2, PITRM1, PJA2, PKD1L2, PLA2G6, PLAAT1, PLAC1, PLAU, PLAUR, PLCE1, PLCH1, PLD5, PLEC, PLEKHA2, PLEKHA5, PLEKHA7, PLEKHG1, PLK4, PLPPR4, PLS1, PLXNA2, PLXNA4, PLXNC1, PLXND1, PMEPA1, PMFBP1, POLR1G, POLR3B, POMT2, POSTN, POTEA, POU3F2, POU3F4, POU5F1B, PPARGC1A, PPFIA2, PPL, PPP1R14C, PPP1R3C, PPP4R1, PPP6R3, PRDX6, PREP, PREX1, PRICKLE1, PRICKLE2, PRKAB2, PRKACB, PRKAG2, PRKCA, PRKCE, PRKCH, PRKCZ, PRL, PRMT1, PRNP, PROM1, PRR16, PRR5L, PRSS23, PSAP, PSAT1, PTBP2, PTCD3, PTGR2, PTHLH, PTK2, PTN, PTPN1, PTPN14, PTPRD, PTPRE, PTPRK, PTPRR, PTPRZ1, PTTG1IP, PUF60, PUM3, PWWP2A, PXDC1, PXDN, PXK, PXN, PYGL, QKI, QTRT2, RAB10, RAB11FIP1, RAB28, RAB3IP, RAB42, RAD18, RAD23B, RAD51B, RAI14, RALBP1, RALGAPA2, RALY, RANBP3L, RANGAP1, RAP1B, RAP2A, RAPGEF1, RAPGEF2, RAPGEF4, RARA, RARB, RARS1, RASAL2, RASEF, RASL11B, RASSF10, RASSF8, RBBP8, RBFOX2, RBM20, RBM38, RBMS3, RCAN1, RDH14, RDX, RECK, REEP3, RERE, RFPL4B, RFX8, RGL1, RGMB, RGS1, RGS20, RGS3, RGS6, RHOBTB3, RHOJ, RIMS2, RIOK3, RIPOR2, RIPOR3, RLBP1, RMND5A, RNASEH1, RNF11, RNF144A, RNF145, RNF180, RNF182, RNF216, RNF223, RNF24, RNLS, ROBO1, ROBO2, RORB, RPA4, RPEL1, RPL22L1, RPRD1B, RPS14, RPS27, RPS27A, RPS6KC1, RPTOR, RRAS, RRAS2, RRM2B, RS1, RSRC2, RTN4, RUFY4, RUMY4, RUNX1, RUNX2, RYBP, RYR3, S100A10, S100A11, SACS, SAE1, SALL1, SALL4, SAMD4A, SAMD9, SATB2, SCAPER, SCHIP1, SCLT1, SCN3A, SCNN1B, SCRN3, SCTR, SDC2, SDK1, SEC22B, SEL1L, SEMA3A, SEMA3C, SEMA3E, SEMA5B, SEMA6A, SEMA6B, SEMA7A, SEPTIN10, SEPTIN9, SERPINE1, SERPINF1, SESTD1, SFI1, SFMBT2, SFXN5, SGK1, SGMS2, SGO1, SH3BP4, SH3BP5, SH3KBP1, SH3RF1, SH3TC2, SHB, SHH, SHISA9, SHROOM3, SIAH3, SIGLEC15, SIRT2, SKA2, SKAP1, SLC17A5, SLC19A2, SLC1A3, SLC22A16, SLC22A23, SLC25A18, SLC25A25, SLC25A26, SLC25A3, SLC28A1, SLC28A2, SLC2A1, SLC2A12, SLC2A14, SLC2A8, SLC30A5, SLC35F1, SLC35F2, SLC35F6, SLC38A11, SLC3A1, SLC44A1, SLC44A3, SLC45A1, SLC4A7, SLC7A5, SLC8A1, SLF2, SLFN12, SLIT2, SMAD1, SMAD2, SMAD3, SMAD6, SMAD7, SMARCAL1, SMKR1, SMNDC1, SMS, SMYD3, SNAI1, SND1, SNTB1, SNTG1, SNTN, SNU13, SNX19, SNX25, SNX8, SOCS2, SOCS3, SOCS6, SORBS2, SORBS3, SOS2, SOWAHC, SOX5, SOX9, SPAAR, SPAG7, SPAG9, SPATA13, SPATA31D1, SPATA6, SPC24, SPCS3, SPECC1, SPIDR, SPIN4, SPOPL, SPP1, SPP2, SPRY1, SPRY2, SPRY3, SPRY4, SPTAN1, SRGAP1, SRGAP2, SRPX, SSBP2, SSH1, SSUH2, ST3GAL3, ST3GAL5, STAB2, STAC, STARD9, STAT5A, STK10, STK17A, STK31, STK32A, STK40, STMP1, STOML1, STON2, STPG4, STX8, STYXL2, SUCLG2, SUGCT, SULF1, SULF2, SULT1C4, SUPT7L, SVIL, SYAP1, SYCE1L, SYN3, SYNC, SYNDIG1, SYNE1, SYNJ2, SYNM, SYNPO, SYNPR, SYT1, SYT14, SYTL2, TAGLN2, TANC1, TAPT1, TASP1, TBC1D10B, TBC1D22A, TBC1D23, TBC1D2B, TBC1D4, TBCE, TBPL1, TBX19, TBX3, TBXT, TCEA1, TCF4, TCF7L2, TCIM, TCP10L, TEAD1, TEK, TENM2, TENT4B, TENT5B, TEX2, TFAP2C, TGFBR2, THADA, THAP2, THRB, THY1, TIAM1, TIAM2, TIMP2, TIPARP, TK2, TLCD4, TLE1, TLE4, TLN2, TLR4, TLR5, TM4SF1, TM4SF18, TM4SF4, TMCC3, TMCO4, TMCO5A, TMED10, TMED7, TMEM120B, TMEM14B, TMEM14C, TMEM158, TMEM170B, TMEM178A, TMEM182, TMEM200A, TMEM212, TMEM217, TMEM232, TMEM242, TMEM265, TMEM270, TMEM38B, TMEM43, TMEM45B, TMEM53, TMEM64, TMEM67, TMPRSS5, TMSB10, TMTC3, TNC, TNFAIP1, TNFRSF12A, TNFRSF19, TNFSF10, TNFSF18, TNFSF8, TNIK, TNP1, TNRC18, TNRC6A, TNS3, TOB1, TOM1L2, TOX, TP53INP1, TPCN2, TPM1, TPTE, TRAK1, TRAM1L1, TRAM2, TRIB2, TRIM37, TRIM43, TRIM5, TRIM55, TRIM8, TRIO, TRIOBP, TRNP1, TRPM3, TRPM8, TRPS1, TRUB1, TSC22D2, TSEN15, TSEN2, TSHZ2, TSPAN5, TSPAN9, TTC32, TTC7A, TTC7B, TTLL5, TUBB2A, TXK, TXN2, TXNDC2, TXNRD1, TXNRD2, UBAP1, UBASH3B, UBE2E1, UBE2G2, UBE2J2, UBE3D, UBN1, ULK4, UMODL1, UNC5CL, UPP1, UQCC1, UQCRHL, USP12, USP18, USP31, USP39, USP54, USP9X, UTRN, UTS2B, UXS1, VANGL1, VAV3, VCAM1, VEGFC, VGLL3, VGLL4, VMP1, VOPP1, VPS13B, VPS13D, VPS18, VPS53, VSTM2L, VWF, VXN, WBP1L, WDFY2, WDR19, WDR75, WEE1, WFDC3, WFS1, WNT2B, WNT4, WWC1, WWC2, WWP2, XDH, XIRP2, XPA, XRCC4, XXYLT1, YEATS4, YJU2B, ZBED1, ZBED11, ZBTB18, ZBTB20, ZBTB38, ZBTB48, ZBTB5, ZCCHC14, ZCCHC8, ZFAND6, ZFHX4, ZFP36L1, ZFP36L2, ZFP64, ZG16B, ZHX3, ZIC4, ZMIZ1, ZNF217, ZNF25, ZNF254, ZNF362, ZNF462, ZNF469, ZNF488, ZNF516, ZNF582, ZNF608, ZNF648, ZNF658, ZNF706, ZNF716, ZNF860, ZNF92, ZNG1C, ZP4, ZSWIM4, ZSWIM6, ZXDA
Column: supp_gad.338681.120_Supplemental_Table_S3.xlsx-S3C_Peaks_wtYAP1_HA-Unnamed_14
Caption: Supplemental Material

Paper: PMC7397849 (part 2 of 10)
